Gene lists read by software from the paper's tables and supplementary files (Rummagene). Names were converted to human gene symbols, whatever the organism studied; row order is not kept.

Genes (475): VCAN, TSC2, HNRNPL, GATA1, STX6, HEPH, HOXA9, UPF2, CYP1A2, NKX2-3, OBP2B, F2, MTPN, SNED1, CTBP1, IGFALS, KRIT1, IL4, KDM5B, VEGFC, EED, ATF4, CACNA1C, UCHL1, TRIM41, IGF2, BARX2, BCO2, RETNLB, ESRRB, MKNK1, E2F1, FBXW7, CTNNB1, MTOR, AK1, MB, FN1, CCDC3, TRIB3, ESR1, CHRNB2, DDX25, MED13, SLC30A3, DYRK1A, KLF3, PAX7, NAGLU, MLIP, GDNF, SYVN1, CYP1A1, MAP4K4, GEMIN2, HOXC6, REST, HIC1, TCL1A, MCM4, ZSCAN1, NFYB, SOX4, GDF2, IDH1, TP63, MAP2K1, PKM, CUX2, EEF1A2, NEUROG1, DPY30, TENM1, PHLPP2, CREB1, SOD1, RORC, LEO1, FEV, TET3, E2F4, ANGPT2, LGR4, ABCA1, CDKN1B, TLN1, LRP8, GNA15, TREM1, SP3, NUPR1, ELK1, KLK4, HOXD10, PCYT1A, SMAD4, ATN1, RBL1, E2F2, MAP3K8, HBEGF, IL11, IKBKG, SCGB3A2, APOE, DLX2, PRKAA1, GRB10, KLF2, NTRK3, ADCYAP1, FGF2, ORC1, DMD, LCN2, OGA, BCL2L1, CST5, SOX18, RANBP9, MYCN, BRD2, ERG, NFE2L2, TSPO, LAMP2, CCL5, MECP2, ARNT, MAFG, RICTOR, SLC6A2, MYC, MMP12, ZBED6, NME1, YY1, TNFSF11, PML, LDLR, AKT2, NFASC, HDAC4, MAGEA11, LMNB1, BMP6, FAS, TET2, NPTX1, EGR2, IL5, FOXO3, KDM4A, IFNG, TFAM, TOB1, ZNRF3, NFE2L1, NTRK2, SMARCA4, RAC2, NEDD9, PSEN1, CHMP2B, PHF21A, MAPK7, TCOF1, SLC48A1, DTNA, IL15, AKT1, FOS, ST8SIA2, UCP1, PITX2, ICMT, EP300, GABBR2, DGAT1, SNCA, ANKRD17, CYP1B1, TNF, MUC1, MAX, RUNX3, ZNF217, NRAS, IGFBP5, PPARG, NFKBIA, E2F6, SP1, TXN2, PRKAA2, APP, UTS2R, RIMS1, RBL2, LPL, MYOD1, NPC1, PLA2R1, SCAP, HNRNPA2B1, DLX1, ZNF202, APOA1, APEX1, BTG3, IL10RA, NOTCH1, BCO1, MEIS1, NGFR, EGFR, ID3, SNX6, IL13, SMAD2, EIF4E, TRPM2, EMP2, SPRY2, POR, COL18A1, HRAS, KCTD11, ATOH1, NONO, MCPH1, FMR1, PIM1, CCND1, TJP1, MAT1A, CDCA2, PGR, BAX, FOXO4, CETP, WT1, MCM3, CD24, GPX1, XBP1, PIK3CA, TGFB1, HSD17B4, QKI, FBXO32, FANCD2, MAPT, GFRA1, FOLR1, SIRT1, SERPINF1, HOXD3, SLITRK5, SREBF1, VTN, MET, MED30, FANCC, NR3C2, IGFBP7, TP53, INSR, PLIN5, MAPKAPK3, GFAP, ARFGEF2, SHANK3, SETD2, OSM, ID2, ZNF423, ZFPM1, MCM2, INSIG1, MDGA2, GLI1, CAPN3, S100A9, ALDH1A1, CYB5R4, SS18, ABCC9, FOXN3, TWIST1, RAD9A, DBI, HTT, STIM1, FLT1, VEGFA, NCOA3, SPTLC1, AR, LONP1, CSF3, DYSF, SPARC, TFRC, PON1, NOX4, PKD1, HIF3A, VLDLR, CACNB4, CAPNS1, NET1, NGF, ASXL2, SMO, FFAR3, CLDN7, SPRY1, RXRB, VAX2, PPP1R14B, CYBA, BTNL2, RCE1, IL1B, POU2F1, SOCS7, EHHADH, PNKD, RNF43, PSMB2, IGF1, ETV5, BDNF, MAFK, ID4, QRFP, BCL6, HNF4A, IL2, MACROH2A1, AGT, PTEN, HSF2, RTN4, PLN, PAX3, CDK2AP1, EBF1, S100A8, LRP1B, XDH, RUNX1, CX3CL1, NFIB, ERBB4, DLC1, SMARCB1, DMP1, ADCY7, ESR2, RUVBL1, HOXA11, KITLG, OLIG1, CNTF, H3C6, CD38, RIPK2, CTSS, A2M, AHI1, GALNS, SHC1, ABCC1, PAX6, OGT, FLCN, CHUK, MEDAG, FGFR2, MITF, EDN1, H1-6, SHH, FGF8, CTSG, FOXG1, EGR1, KDM8, NFAT5, ZNF385B, EPAS1, TRAP1, SEL1L, ASCL1, AHR, CLOCK, BMI1, SPP1, IGFBP2, CUL4B, STAT4, MYB, CSF1, LMNA, LEPR, NR3C1, VEGFB, MBD3, HNRNPK, NR4A1, SLC6A3, BRD4, IKBKB, FH, GPS2, CNR1, UPF1, ALDH3A2, IFITM1, BGN, EP400, SATB1, ITGB1, NSD2, ISL2, IFI30, SIRT6, SKP2, RASSF1, CDK4, ARF1, H2AZ1, CHADL, RBFOX2, VPS26A, RORA, PPP3CA, ABCB7, FGF20, KMT2D, TP73, HIF1A, ADAMTS5, TCF7L2, BRCA1, RABL6, RAF1, HGF, KRAS, DNMT3A, MICU1, PRKAG3, ADAM10, ZIC2, FOXO1, CUX1, LSP1, APOB, ERBB2, RELN, CAV1, PPIF, AQP4, SP110, PRNP, PDX1, RIOX1, STK11, ROR2, VHL, COPS6, TRIB1, SETDB1
Column: 13024_2020_357_MOESM2_ESM.xlsx-Upstream_Analysis-Upstream_Regulator
Caption: C3aR1 knock-out abolishes TLQP-**2**  Additional file 2: Table S2. Canonical Pathways and other analyses generated by the Ingenuity Pathway Analysis (IPA) software for the C3aR1 vs WT comparison

Paper: PMC6954537
